Paper: PMC8474405 (part 2 of 11)
Gene lists read by software from the paper's tables and supplementary files (Rummagene). Names were converted to human gene symbols, whatever the organism studied; row order is not kept.

Column: mmc13.xlsx-SCLC_5_ordered_mutations-Unnamed_23
Caption: Ordered Mutations, CNVs and Signatures by Phylogeny
Genes (875): ELFN1, ZFP82, LIMA1, HARBI1, KIF21B, STEAP2, UNC13C, MEF2D, RIC1, CACNA1S, OR6N1, BPTF, PRR12, PTTG2, PSPC1, MLLT1, NOTCH2, ARRB2, EHMT1, OR8B4, UNC79, ARB2A, OR4F5, PDCD2L, SPATA31A6, PFN2, ERCC2, DSP, MAP4, CNTNAP3B, CSNK1D, TPR, EOLA1, RAET1G, CDH9, NPLOC4, PCTP, POC1B, ARHGEF9, CDH12, ZSCAN25, CD34, AKR1C2, NPHP3, GALK2, CABIN1, PIEZO2, PAH, DUOX2, DDX60L, PAM, SART1, SCN10A, LRRC4B, CLEC10A, ARHGAP22, CACNA2D3, SLC7A1, AREG, IMPDH1, ZNF488, PRAMEF17, POLR3B, PSMD3, SLC35F1, LIMK2, ZXDC, GNA12, NPL, NFASC, TTC39B, PIGR, IGSF22, FDFT1, NPIPB11, IGBP1, FLVCR2, AMER1, MAP4K3, DACT1, RRP7A, NLRP6, TWF1, NUTM2F, AICDA, GCC1, PRSS57, CD2AP, SH3BP5, ATRX, OBSCN, GYG1, CD1E, TMEM196, HIF1A, TNK2, ANKRD44, ERICH6B, GATA4, CDK12, OR10G4, FSCB, KCNJ3, RIT2, FBXO8, WDFY4, SYNRG, SLC35E2B, CACNA1A, ZNF629, DENND5B, IGFN1, MTNR1B, MUC5B, ATP13A5, MED16, HIF3A, TRMT2B, ZNF775, TSPAN18, AAR2, ATG7, NHSL2, ATP2B3, SERPINB6, CDH6, NRSN1, TBC1D25, LILRA4, ZBTB7C, PRB3, CACNA1B, TENM2, RPS6KA6, PLK2, RYR2, TMEM131L, LRRIQ4, PCDHA5, CARD6, PNPLA7, GABRA3, PPP6R2, ARGLU1, PHF8, APLP1, MADCAM1, CDC27, SLPI, TACC3, JMJD1C, HDAC6, DNAH10, AK2, RAB27B, PDE3B, ELN, OR8K3, SSU72, LMTK3, ADAMTS14, FGL2, ZNF536, GPN1, LAX1, LAMC1, ANAPC5, LOC102724197, PNLIP, CAPN15, FERMT1, MAFK, RFX1, OR8A1, OSBPL7, PABPC3, PATJ, SPATA32, TP53, SEZ6L, CWC25, M1AP, GARIN5B, FAM135B, PHF14, EXTL3, TTC28, TMEM39B, AP2A2, ZNF503, SOX11, DNMT1, UBC, C1orf226, SEC14L1, LRRN2, MROH2A, PTGFR, FHIP2A, GABRE, NPIPB3, OR52A1, SLC39A6, PIK3C2B, HTT, ZNF567, TRDN, PSMG1, RPSA, ABCD1, ADGRF5, ZAN, CCDC120, DOHH, ATP8B4, XRCC1, UTRN, H1-7, CDH23, FOXC2, VPS13C, BRINP1, DDX60, PRICKLE3, LBX2, TMEM132C, PCDH11X, GPR35, RNASE7, CDKL5, ZC3H12A, CALB2, NDUFAF4, TBX10, ZNF880, LAMA5, GON4L, JAZF1, PHC1, PTH2R, CNTNAP5, POLDIP2, DDAH1, TMX3, FCGBP, MUC12, NLGN1, GOLGA8B, PYCR1, PLPP4, VWA3A, ANAPC1, OSGEP, ITGA2, AFAP1L2, BEX4, KLHL27, ADGRF3, FLNA, LRFN2, USP38, TRPM2, DAZAP2, TOP3B, YAP1, CT47A6, FIBIN, DLEC1, FERD3L, OR13D1, SATL1, SETD1B, ADARB1, FSCN3, ANK2, COL14A1, NKX2-6, NFIC, TACC1, CENPU, RTL8B, GRIN2A, KBTBD13, PLXDC2, SLCO4A1, FOXD4L1, FLG2, ATP8B2, DNAH5, GLOD5, LHFPL1, MUC1, ADGRG2, DIPK2B, ZNF667, ECEL1, SHROOM2, L2HGDH, CHEK1, COL1A2, SEMA6D, VWC2, BORA, SLC26A7, ZNF560, STYK1, MUC3A, PLD1, ELAVL2, OR2T11, FBN3, SPATA31A3, DOCK6, LPAR5, SCN4A, TAF7L, PARP12, TASOR2, GARRE1, COX18, TTC3, TBC1D9B, WNK2, ANKRD62, ATN1, SPEF2, ADRA1A, ARHGAP23, ANKRD11, OR4C12, ZNF555, CGREF1, GPR139, NCOR1, WHR1, SNX10, ARHGAP42, AGO4, MAP7D3, RTN4RL1, QTGAL, ATP10D, KLF10, ZC3H3, CNTN4, GGT1, FBXL16, CWF19L1, ARHGAP26, SALL3, OLIG2, ACSM4, FEZ1, PHF2, TRPS1, SH3KBP1, GPRASP1, MAGEC1, PPAN, GAGE10, LRRC7, TULP2, ARHGAP33, GPM6A, FRMPD2, KLC1, PITPNM1, DUSP5, SCUBE3, ARL14EPL, UBA1, WDR45, RP1L1, ETS2, ABCA13, MTMR11, BUB3, PAK1IP1, HGFAC, NID2, ADAMTS2, MMP16, SST, EMCN, ZNF669, IQSEC3, MMEL1, EXOC3L4, MAGI2, FREM2, TDRKH, SERPINA11, GATM, SLC13A5, GLB1L3, VAPB, RANBP3, NAV3, PSG11, COL7A1, DCAF12L2, LAMB4, ALOX12, NFAM1, TENM1, SIRPG, CKAP5, COL20A1, TIGAR, FFAR2, RTKN2, PPP1R21, GPIHBP1, OR13A1, TTN, ADGB, RNF217, DGKZ, TRIM51, OR4C16, BSN, NHS, AHNAK2, TAS2R10, IGSF1, ALDH1L1, KPNB1, OR2AK2, GSPT1, MUC22, AHCY, ATP4A, TAS2R60, ITIH2, AR, TIMELESS, SACK1G, FAM171B, CFHR2, IL1RAP, NECTIN3, SYTL4, SLC26A4, CNTN3, GOLGA8N, ERICH6, GNAS, MAGED2, OR10H2, WWC3, MAGEB18, CCDC112, GOLGA6C, HLA-DRB1, ZNF395, CCDC192, APOA4, PABPC5, PDZD8, ANKRD18B, GPR179, SMYD1, CNOT1, ZSCAN32, GOLGA6L6, ZNF304, CNTN2, FAT4, TIA1, OR5H15, CATSPER2, PIGZ, TUBB4A, FOXK2, ZNF418, HMBOX1, IKZF5, ZNF479, LRP1B, MUC16, ENGASE, ADGRD1, PDSS1, MRPL43, HINFP, USP8, MYO18B, PTPRD, SVIL, BRWD3, CABP7, PRR35, TNFRSF10A, ST7L, PFKFB1, GSTM5, EEA1, BACE2, BLTP1, PLN, SPTAN1, NFE2, MUC19, TIE1, CEP290, PRKG1, NUTM2A, RB1, EPPK1, ADAMTS12, OPCML, POLR3A, ERBB4, KCTD1, RIMS1, SPATA7, CHCT1, LGR5, GNL1, PLXND1, RPA1, RPL13, CLSTN1, SMPD1, AKAP13, ZNF317, RBMX, F2RL1, LONRF3, PACRG, HMCN1, OXSR1, CMYA5, PAGE5, SUPT6H, MAGEB6, CPAMD8, ANKRD36C, OR8B3, PTTG1IP, SI, PIGN, STK11IP, BARX2, CFAP47, PDE4A, ZNF467, PLCZ1, TMED3, CCNF, OR5AR1, PKD2L2, IER3IP1, DUSP11, SCLT1, MAPK12, NTNG1, DMRT3, HS6ST1, FZR1, FAIM, POLR1A, CGB3, ATP10B, CBX5, CDCA2, VAC14, GPM6B, CDH11, VWCE, ADGRA1, PTCD1, DKK2, KHDRBS1, PROM1, LRRC40, GK, NTM, HIVEP1, LTC4S, RNF213, CTAGE6, CPM, RESF1, SPIN2A, TKTL2, ABTB1, HEPH, MRPL19, C8orf34, ISYNA1, KRT80, SHTN1, CD300LG, ZNF500, CHST15, AADAC, BABAM1, HEPHL1, CEP162, NAP1L2, NSL1, BLTP3A, MVB12A, KPNA6, CCSER1, MTCL1, GLDC, MASP2, IL17REL, ABCA1, LRCH1, CADM3, TMEM52B, ZNF469, ZBTB35, FAM90A1, BBX, ARMC6, RTL5, SVEP1, PLEKHH3, RASSF10, KDM5A, KLHL29, NFKBIE, KCND2, KCNIP2, PCDHGA12, TBP, HMGA2, ARID4B, MPP1, NSUN2, PTPRB, ANKRD36, CYP21A2, IP6K1, FLG, KRTAP10-7, SHROOM3, NRN1, MAD1L1, RALYL, RYR1, TCAF2, RELN, FTSJ1, SPANXN5, ADGRB1, RAVER1, NEB, IGDCC3, ZNG1A, NLRP5, RALY, DDX23, MS4A14, TAF1C, FGD5, INO80, SRP72, PARP4, LRRC32, ZDHHC3, PDZD2, IL4R, PSMC1, BTBD3, PLEC, SLC25A25, CPS1, SAGE1, CFAP69, RANBP3L, NCBP2, ADAM9, DCAF12L1, GGA3, RUFY3, ZIM3, ODF1, TRIM61, AS3MT, MMRN1, ZCCHC12, MAML2, PCDHA10, NSD2, NCAN, EPB41L4B, PDE4C, POPDC1, CSPG4, MST1, EFHB, TOGARAM2, CHST4, CD163L1, HRNR, SPATA6, BRINP3, CHRM3, BAG3, COBLL1, MYLK4, DCN, EVX1, PRAMEF1, DMD, POM121C, SLCO1B3, TFE3, SNX19, DDX25, ZNF679, UNC5D, TRAK1, TNFRSF4, REPIN1, LRP3, CAPS2, MXI1, IQSEC2, CSMD1, SEC22C, NLGN4X, LPO, SUN3, SPHKAP, TRRAP, OR10G2, GOLGA6L22, NPC1L1, F5, NUP62, GOLGA6B, CDC42EP1, ADAM20, ZNF229, GOLGA4, TGM6, HUWE1, COL9A1, SCN1A, DMXL2, COL4A6, VPS11, OR10Z1, COL24A1, TNFRSF11B, PMFBP1, KRTAP5-5, DSCAML1, DNAJC13, SERPINA10, GHSR, POTEM, TTLL5, FAM228B, INTS4, GDPD2, KLHDC7B, SANBR, SPG7, TPCN2, NTRK1, PRDM9, MYO9B, SPATA31F1, PTPN20, SEMA3E, ZNF232, PBOV1, ELP6, PEAK1, KIF1B, MUC4, MINPP1, LPIN3, CDK5RAP1, ADGRG4, TCEAL6, CD99L2, AGRN, CIAO3, URI1, SLC25A19, PLD5, KDM1B, CUL4B, PRAF2, DYNC1H1, OR10G9, ANKDD1A, KDM4E, DLGAP4, FBXL7, SCN9A, MIA2, NLRP7, HDGFL2, POFUT1, CCL11, PADI4, PARG, ITGA4, PPP1R10, WASHC1, ETV3L, L1CAM, IGSF3, CAMK2D, PIP5K1A, ZNF780B, FRMPD3, SLCO1C1, HCN3, TMEM50B, ICE1, PAMR1, SEMA3G, PRAM1, CCDC180, METAP1, NACAD, EML5, DNAH12, ZNF468, OR4N2, CRMP1, CMKLR1, TRIM46, GOLPH3, PGRMC2, OLIG1, MADD, CLDN15, KPTN, POLR2J3, CDKN2B, ITSN2, OR51G1, HERC4, RNPEP, SAMD3, ZNF429, KIF13B, S1PR1, SOD3, STAC, VANGL1, COL21A1, ST6GALNAC6, MOB2, OR5K3, SYNGAP1, GPR183, TUBB2B, GCKR, SLC25A12, TNS3, CEP131, RNF31, NHLRC2, NYX, ATP10A, RNF144B, FAHD1, ABCC6, NLRP8, RUNX3, CUX1, SEMA6B, ADAMTS19

Column: mmc18.xlsx-SCLC_FPKMs_Best_et_al-Unnamed_0
Caption: Molecular Subtypes SCLC
Genes (24): CD274, HLA-E, HLA-DQA1, HLA-DRB1, TIGIT, YAP1, CMKLR1, POU2F3, STAT1, PDCD1LG2, ARG1, CD27, NKG7, ARG2, CCL5, CXCL9, CD8A, LAG3, IDO1, NEUROD1, CXCR6, PSMB10, CD276, ASCL1

Column: mmc6.xlsx-Bx-Gene_refGene
Caption: Patient SCLC 3 Annotated Mutations by Sample
Genes (591): POTEF, PBX1, ZFHX4, FAM151B, YWHAZ, QKI, TNXB, TRMT9B, C15orf40, FPR3, CBLL1, FSIP2, MUC19, NPHP3, ADAMTSL1, AMFR, PAK3, UBC, LARP7, ZNF771, GPR61, NALCN, KCND2, CHRDL2, ANKRD17, CYP2A13, PAX4, ANKRD42, SAMD5, NTRK2, KIAA2012, CDH23, GK5, PLCB1, SPATS1, MYT1L, SYT14, CHMP7, HMCN1, ZSCAN20, WBP11, CDC42EP1, NYAP1, BARD1, OPCML, CCNY, VGLL2, ANAPC1, CSN3, EFR3A, ZNF814, TRIM15, SPTBN1, ZNF274, NEK10, MYB, SAMD4A, KPNA2, SDCCAG8, GCA, PLXNB2, RNF113B, CLVS2, NUP155, LRFN5, DRC1, ITGB3BP, MYLK, SOX17, AUTS2, TLR3, ABTB2, LRRC43, ZNF804A, GPR75, MUC17, PLSCR4, ANKRD33, DTD2, MUC12, LAMA5, TTC27, STON2, DYTN, CAPZA1, OR2M4, ANKRD30A, EFCAB13, UMOD, SLC17A6, NSL1, SPEG, MYH2, ANK3, SPAG16, TBX5, SIGLEC12, CHRM1, TAF1L, SRC, GPR20, BANK1, AXDND1, TTN, SPATA21, HRG, VWC2L, CCDC188, ITPKC, SLC40A1, GPI, CDH20, ABCA13, INSC, DNAH9, CDH19, GPR149, VPS35L, PLPP7, MAPK12, ZBTB37, TBX18, CFAP57, KLRC2, MAGEC1, RPS12, OR10G9, KIF26A, BFSP2, PLEKHH2, BMP3, SLC19A1, ATXN1, UBTFL1, TRIM51, ATAD2B, SHISA3, CROT, GLIS3, FAT4, CUL1, COPRS, BDKRB1, NUMBL, PEAK1, PCDHGC5, PIK3R4, ZMYM5, HIC2, EPHA7, BAZ1B, EPB41L3, ADGRV1, WASHC5, PCDHA9, USP29, RNF222, RPGR, GPA33, KMT2C, PDE1C, GNL1, LRFN2, GPR171, GOLGA6L2, NIT2, PFKFB1, RGSL1, CHRM2, ZCCHC4, ITGAX, HGF, DHRS12, ARMC5, DIO2, PLSCR5, SPMIP3, CFAP61, CNOT1, OGFR, CFAP44, TFAP2E, CXCR4, GABRB3, TMEM108, SFMBT2, DYRK2, LCN1, STK39, NOS3, CYP4F8, ANO6, ATP13A5, MLF1, VWA3B, CNR1, UGT2B11, EPB41L4B, ATP2A3, NPR3, PTH, OR52L1, FBXL17, AP1M2, HDC, NCOR1, PXDNL, CTSW, FCN1, TIAM2, OR51A4, TBX15, FGB, KRT8, RAPGEF4, OR12D2, GRAMD1A, THBS2, PRX, FAP, ZNF175, OR5AN1, DISP1, EXOG, PIK3CG, PPHLN1, ENAM, EFHD1, SPATA13, SCAMP3, ATAT1, TLN2, CES4A, GOLGA6L10, CD300LB, POU3F4, NLRP3, CCDC91, MYH14, TRHDE, DENND6B, CHRM3, SCN3A, NCOA3, TBC1D19, RRBP1, ARHGEF17, GDF6, VCAN, SNRPB, AP4B1, OR2T4, ATP2C1, UGGT2, KRTAP5-8, SUCLG1, OR1S2, PACRG, SALL3, PRSS22, HECTD4, OR8K5, PDE4DIP, FSHR, TMED5, MYF5, COL10A1, NUP214, PCDHA5, POLR2J2, MAPK6, FAM78B, GPATCH2L, VWA5B1, MAGED1, TANC1, RPLP0, WIZ, ZNF835, DDX54, SYCP2, POTEE, SPICE1, CSMD3, LINGO2, CCDC88A, KCNC1, KCNA5, FAM234B, COL4A2, RPL37A, TRAPPC12, RABGAP1L, KRT1, UTY, TRIM62, FIG4, SART1, OR2T33, TPST2, LIX1, PIK3R5, SETD7, ITIH6, PACRGL, PCDH11Y, ST18, ZNF691, CD86, OR2T8, INSL4, DDX53, SEC24B, LAMA2, TRA2A, LINGO4, LRR1, WDR7, TRIM9, DPYD, ATN1, IFT56, IRF5, PKD1, CACNB2, COL24A1, SF3B1, OR2AK2, DNMT3B, DYNLRB1, OR2F2, RBBP6, SLC35G5, CCN2, ZDHHC13, TDRD6, CST4, B4GALNT2, FCN3, DOCK4, SGCZ, ZNF211, COL6A5, TESC, C8orf34, RYR2, OPN3, FCRL3, ADAMTS3, TSBP1, OR14A16, MYBBP1A, GOLGA8N, ERICH3, CFAP74, SIGLEC9, TCN1, BLTP1, ASTN1, IGSF9B, OTOGL, SCN2A, LRRC37A3, GOLGA8J, HSPB7, C11orf96, NRXN1, BMF, MEF2C, GUCY2C, PLXNA2, FAM47C, STRN4, HRNR, TGFA, DTNA, ANHX, DOC2A, CEACAM1, SH2B2, MEI4, KCTD1, CGNL1, SGPL1, FHIP2B, FOXP4, SLC13A4, OR4A5, ZNF219, EML5, CACNA1S, CALN1, VPS13B, PCDHB13, AOX1, HTR7, FGF5, SEC22C, FRMD3, GPX5, DMC1, CSF3R, LRTM3, TMC1, SFTPA2, PCDHA2, CNTNAP2, GOLGA8M, EYS, RPE, BPIFB3, BRD7, GRIA1, ATP8B4, FAM90A1, USF3, OR52E8, BCL2L14, SLC15A1, CARM1, DLGAP2, CRAMP1, ADARB2, UBR4, VN1R5, TTBK2, NUP50, PAGR1, KRTAP10-4, ABCC8, PRODH, FOXD4L3, MUC1, IFNA4, PLEC, NUTM2G, SLC8A2, FAN1, TMEM132D, STRIP1, MTHFSD, CDHR4, TUBGCP3, MTHFD1L, KRTAP5-10, CREG1, DZANK1, ADAM21, USH2A, SYT6, DOCK10, OR2T2, LOXL2, SNAP91, ZXDC, TCAF2, SEC22B, TPTE, OFD1, TSPYL6, RRP7A, TMTC4, BLTP3A, SDK1, MEFV, CIB2, AJUBA, FAT3, SIGLEC6, TP53, OBSCN, PCLO, TNFRSF4, HERC4, IGSF3, DSG4, UNC5A, TSLIG3A, UBN1, CSMD1, LRP1B, BAZ2B, P2RX2, COL5A3, HECTD3, MAGEB17, GCC1, NPIPA1, GOLGA6L22, CD300LG, RASSF6, ANKS1B, PAH, OR11H1, IDO2, PCDH11X, FOXO3, LTV1, IL17D, GPR17, PRAMEF12, EIF4E2, ZNF717, MYO18B, SEC24D, OR6C68, MIB2, NCAM2, NACAD, SORBS2, JKAMP, SERPINB3, CRISPLD1, TRIM73, CCDC141, OR6C65, XPO4, SLC9A3, FANCD2, CYGB, SLC2A3, RBFOX1, EXOC3L2, TLE2, ARMC2, C19orf73, CLDN5, SPEF2, LHB, SPG11, FMO1, IFNA17, ARFGAP3, IL10RB, OR5M10, KMT5A, NUDT16L1, CEP152, OR2M5, SIPA1L3, FNDC3B, PROM2, TRPM8, SCAF11, DZIP3, OR13C2, FBXO36, XIRP2, KRTAP10-2, C12orf43, DUSP19, OR4K5, SCN10A, SEC14L6, SYT12, PCDHB4, CENPE, TENT4B, PIF1, OR8K3, AMPD1, PRKDC, TMEM145, ERC1, POLI, CEP170, EPS15, TBR1, YEATS2, OAS2, PGGHG, USP43, ENO4, PRKCE, NFRKB, TRDN, HCN1, SIRT7, SMYD2, SMC4, SERHL2, C2CD3, SYNE1, UNC93A, SLC14A2, MYH8, ESCO2, CCDC27, ARHGEF9, ZNF711, FURIN

Column: mmc6.xlsx-T1-Gene_refGene
Caption: Patient SCLC 3 Annotated Mutations by Sample
Genes (579): SIGLEC10, ATP13A5, OBSCN, GTF2F1, CES4A, CLDN5, OR2F2, IST1, OPN3, TLR3, EPHA7, DOCK10, FHIP2B, SART1, COL5A2, CNR1, DLGAP5, SPTAN1, SEC14L6, SPDYE5, COL6A5, TMEM132D, PFKFB1, KIAA2012, FN1, FAM234B, SYCP2, WDR7, USH2A, SLC14A2, PIK3CG, NIT2, INSC, PIK3R5, NYAP1, CUL1, MUC4, SPTBN1, TRPM8, PLEC, DZANK1, SNAP91, CIB2, ALPK1, OR2T35, IDO2, PCDHA5, SLC17A6, SPICE1, RGS3, TNFRSF4, WASHC5, SYT14, OR52L1, PBX1, COL5A3, FRMD4A, HMCN1, ANKS1B, CSN3, PIAS1, MYH14, ERICH3, MEI4, HERC4, STON2, GLIS3, DZIP3, PCDHA9, TREH, LAMA2, SEC22B, SPATA13, FURIN, ADAMTSL1, CHST14, CD300LB, OR10G9, CROT, FBN1, PUF60, ZNF391, EFHD1, OR51A4, IRF8, ZDHHC13, DNAH9, NPR3, UBN1, PCDH11X, SDCCAG8, MIB2, PCSK6, RIMS3, SMYD2, LCN1, TUBGCP3, OR2M4, AP4B1, CENPE, CFAP61, PTPN2, OR4K5, RNF222, RASD2, CWF19L2, SPEG, CYP4F8, ATP2C1, WBP11, NCOR1, TSKS, SNX10, DRC1, PAH, YES1, KIF26A, ZBTB37, ZNF559, TMEM145, SHISA3, ATXN1, CFAP57, ZNF175, PTH, CNTNAP3, KRT7, TRIM62, HECTD4, PDE6B, POTEM, UGT2B17, ZNF274, SLC18A3, SYPL1, FGB, SEC24B, FEZF2, TUBA3C, STRN4, GPATCH2L, MYT1L, IRX4, IGSF3, AUTS2, CNOT1, THSD1, HCN1, OR2AK2, SEC24D, SERPINB3, CTSW, RTTN, SNRPB, MACF1, PAK2, SCN2A, TEX15, AP1M2, RBBP6, NSL1, TPPP, NPIPB6, HSPB7, ARMC10, OR8K5, TSLIG3A, AMFR, DVL1, ARMC5, PLPP7, CNTNAP2, FSHR, OR5AC2, OR11H2, CHRM2, CD86, NFRKB, GRAMD1A, TMEM108, GFM2, VCAN, LRP1B, OR12D2, LRTM3, TRIM15, ADAMTS3, AMOT, GK5, ZNF462, SLC8A2, TESC, ANK3, SPEF2, ANHX, UBTFL1, NOS3, NLRP3, CACNA1S, ZNF691, CSMD3, ZXDB, CLDN2, IFNA17, BLTP1, YWHAZ, GALNT16, ZNF211, ZCCHC4, CNOT11, SURF1, SIGLEC9, SLC9A3, SRC, DIO2, GRB10, HS3ST3A1, PDE1C, QKI, GUCY2C, TRHDE, MAGED1, DYRK2, PRSS22, TRAT1, LGALS14, ATP2A3, TMED5, GUCY2D, PLXNA2, CEP170, OR6T1, PRAMEF12, SGCZ, SPATA21, B4GALNT2, GRIA1, GLB1, CDK5RAP3, GOLGA6L4, NFU1, TLE2, CLVS2, SPHKAP, KCNA5, GNS, FBXL17, EFR3A, PLSCR5, EPPK1, ZFHX4, BRAP, TP53, OR2T2, CHERP, RASSF6, BARD1, NPIPB15, TGFA, IL10RB, SPEN, SH2B2, NRXN1, DUSP19, RGSL1, KCTD1, IFT56, LARP7, MLF1, CTAGE6, NUDT16L1, CFAP44, SCAF11, EPB41L4B, SOX17, CLEC18C, MAGEB17, AJUBA, MYH8, ATP8B4, PLCB1, USF3, IFI44, SETD7, NALCN, GOLGA8M, ZNF771, RNF113B, FAP, PCLO, FXR2, GOLGA6L2, FLT1, CYP2C18, FAM163B, BMF, LRRC43, P2RX2, KRT8, BAZ1B, GDF6, RUBCN, CAPZA1, TRAPPC12, GAGE1, RIMBP3, FCGBP, DDX53, SLC26A7, LRFN5, ST18, SPG7, COL14A1, LRFN2, MUC12, BANK1, SERPINI2, SP9, DENND6B, TTN, ABTB2, ENAM, TRIM9, RYR2, PLXNB2, FCN1, BTBD16, DISP1, TLN2, CDHR4, GGTLC2, CD300LG, BFSP2, NUP214, ITPKB, SYT6, MYF5, TBC1D19, ZFHX3, HGF, OR2T8, GPR149, TBC1D3B, FCRL3, GPR75, PAGR1, SYT12, GPR61, VWA3B, PTPN3, ADAMTS19, MYH2, UNC5A, EXOC3L2, EYS, TCN1, PIK3R4, OAS2, BET1, TBX18, TRMT9B, FARP2, KREMEN1, TSPYL6, NPHS2, SFMBT2, MRAP, DMC1, PRODH, TPTE, ZNF711, NINJ1, CREG1, ADARB2, DOC2A, ANKRD33, MICU1, LINGO2, MUC20, MCF2, PCGF2, LINGO4, KRTAP10-4, MYO18B, HS6ST2, TFAP2E, COL10A1, OR6C65, CSH1, ANAPC1, FANCD2, FAT3, CCDC91, TRIM51, SLC15A4, CARM1, GCC1, MYLK, CSF3R, EPS15, GPR171, NAV3, LOXL2, DET1, PIF1, AXDND1, CCNY, BCL2L14, PARG, BRD7, SIPA1L2, PRKDC, WIZ, GPA33, PIK3CB, GOLGA8N, NUP155, LIX1, GPR20, OTOGL, FAM47C, CDKN1A, OFD1, TMTC4, TMCO4, VGLL2, HDC, SLC15A1, GPI, MEFV, C11orf96, UGGT2, GPR108, NPHP3, FOXR2, ITIH6, ITGB3BP, OR2M5, UBC, SLC2A3, COL24A1, BAZ2B, CALN1, RASA4B, TPST2, CGNL1, TNC, POTEH, PXDNL, SDK1, USP29, NEK10, CCDC141, MAPK6, C8orf34, ITGAX, TTC27, SGPL1, KRTAP13-2, PAX4, CDH11, AFF4, COL12A1, ATAT1, GPX5, UBE2W, DPYD, STK39, CACNB2, HECTD3, DNMT3B, FLNB, PGGHG, ABCC8, KCNC1, COL4A2, TCAF2, OR5AN1, N4BP1, MAP3K9, NTRK2, CTAGE9, KCND2, MPHOSPH9, SCN10A, CYTL1, PCDHGC5, CRAMP1, DOCK4, PLEKHH2, MMRN1, FMO1, ERC1, SALL3, UMOD, MUC19, DLGAP2, SPG11, RTL3, HTR7, ANKRD17, TAF1L, FCN3, FAM78B, SLC30A8, TRA2A, XPO1, ZXDC, CYRIB, OR4A5, CHRM3, VWA5B1, EML5, BRF2, TSNARE1, RNF166, RPGR, YEATS2, CRISPLD1, MYB, HNRNPDL, PKD1, NCAM2, SAMD4A, CHRM1, TTC6, ARMC2, GABRB3, ABCA13, BPIFB1, HRG, BDKRB1, PDE4DIP, AMPD1, CBLL1, GNL1, GPR17, SCAMP3, TBX5, VN1R5, TBX15, RPLP0, HIC2, LAMA5, MISP, SPATS1, VPS13B, VPS35L, POU3F4, ZSCAN20, PTPRB, DDX54, ASTN1, SIPA1L3, PEAK1, ZNF770, FPR3, SPATA3, C19orf73, TMC1, SPMIP3, ITGA2, CCDC27, ZNF814, FNDC3B, CSMD1, TDRD6, RRBP1, SHQ1, IQSEC2, INSL4, ZNF835, SIRT7, UROC1, SUCLG1, PAK3, ADAM21, OPCML, ELFN2

Column: mmc6.xlsx-T2-Gene_refGene
Caption: Patient SCLC 3 Annotated Mutations by Sample
Genes (568): STK3, TRA2A, SNAP91, GPR171, RGSL1, CEP170, DZANK1, B4GALNT2, IRS2, ZFHX3, OR2T35, CGREF1, VSTM1, POU3F4, DNMT3B, IL10RB, PDE4DIP, OR52L1, TLE2, OR2T2, SCN2A, ATAT1, VN1R5, AJUBA, SALL3, ADAMTSL1, OR2M5, KCTD1, FHIP2B, RASSF6, CBLL1, CDHR4, ZNF711, DOCK4, TRDN, MAGEB17, RNF145, TNFRSF4, ADGRF1, TTC27, LOXL2, PIK3CG, OR8K5, FEZ2, SGCZ, ZNF211, LRFN5, GPX5, EPB41L4B, SOX17, TPTE, CCDC27, AXDND1, CNOT11, CTSW, CUL1, COL5A3, ITIH6, UBC, CHD1, SUCLG1, PLXNB2, CHRM2, CENPE, IFNA5, ZBTB37, FOXO1, LINGO2, GDPD3, ZNF175, PFKFB1, FCN1, DZIP3, CD300LB, OR4K5, PLSCR5, CARM1, CHRM1, MUC4, SLC30A8, SPTBN1, WDR7, SPEG, NALCN, FBLN1, OR12D2, SPATA31A3, GRIA1, PAK3, GLIS3, MIB2, TP53, RRBP1, PTH, SCAF11, PNMA6A, PRX, GCC1, CGNL1, ERICH3, LARP7, BRD7, ANKS1B, SCAMP3, TGFA, ANK3, GDF6, ABTB2, C8orf34, RPGR, SAMD14, NRXN1, OR51A4, PIANP, UGGT2, CLDN5, CSMD3, PHF2, POLI, FANCD2, FXYD3, COL24A1, IDO2, CPT1A, DMC1, CFAP57, NPIPB5, RPLP0, PIK3R5, CAPZA1, TUSC1, GPR61, ZFHX4, GPR20, KRT77, LRRC43, OAS2, ZXDC, ARMC2, OR2F2, TMED5, ABCA13, ATP2C1, CIB2, TRIO, CCDC91, FAM234B, HS6ST2, GPA33, VCAN, TTN, TRIM15, FBXO36, PIK3R4, ZNF771, C19orf73, OR11H2, FAM78B, DTNA, CIT, DRC1, CYTL1, LRP1B, FOXQ1, MRAP, SPG11, SPEF2, SIGLEC10, PCDHA5, USH2A, SLC15A4, IGSF3, MTHFD1L, PKHD1, DDX54, CD300LG, OR4A5, SYT14, MEFV, SLC8A2, CSF3R, COL10A1, UBN1, STK39, USF3, NYAP1, DNMT1, ROCK1, RIPOR2, DENND6B, CLVS2, SORBS2, GPR149, CNTNAP2, SEC22B, VPS35L, YWHAZ, CES4A, DPYD, AUTS2, TCAF2, DLGAP2, MLF1, SULF2, BMF, NUP214, TEX15, SART1, FAM47C, BANK1, CNOT1, CHRM3, PARG, SPATA13, CTAGE6, GPI, ADAMTS3, SFMBT2, POTEM, ITGAX, JAKMIP3, TRIM62, SPG7, RASD2, SAMD4A, DISP1, PLEC, OR2M4, RECK, HECTD4, SLC17A6, SDCCAG8, FIG4, CCNY, ZNF691, MYF5, FPR3, CROT, SMYD2, FOXP4, NPR3, KLHL30, KIF16B, GPR108, MYB, AP1M2, OFD1, TFAP2E, CFAP61, ANAPC1, OR6C65, LINGO4, MUC19, NOTCH2, UNC93B1, SLC9A3, LAMA5, SIPA1L3, ZDHHC13, TMEM170A, UMOD, FCN3, CYP2C18, SPATA21, ZNF835, ZNF716, NPHP3, SPATS1, GPR75, ANKRD17, TMC1, HTR7, BARD1, SPMIP3, MYLK, ERC1, PRODH, LRTM3, OR5H6, PXDNL, TBC1D19, BEST1, FBN1, PLXNA2, DOCK10, ACTA2, PRAMEF12, PUF60, CRAMP1, SLC4A10, INSL4, TRIM51, MUC12, BFSP2, DDX53, ATP8B4, NOS3, TMEM132D, SDK1, DOC2A, GPATCH2, WBP11, HSPB7, EPHA7, DNAH9, TSLIG3A, EFHD1, UNKL, CCDC141, HRNR, ATP13A5, TBX5, SEC14L6, PCLO, TSPYL6, CSMD1, HYDIN, ZNF274, MAGED1, CSNK1A1L, TBCEL, PAH, SLC22A1, FAP, ZSCAN20, PEAK1, BNC2, COL4A2, TBC1D3B, KCND2, ITPKC, ANKRD33, SNRPB, SH2B2, WIZ, PIF1, KAZN, TESC, RPS12, ST18, TRHDE, SCN10A, ASTN1, MYH2, ZNF599, TAF1L, NCAM2, TMEM145, COL6A5, AP4B1, EXOC3L2, HIC2, PALM2AKAP2, TPST2, POTEH, HECTD3, LGALS9B, PLCB2, KRT8, GUCY2C, MUC20, SHISA3, ATP2A3, UBFD1, OPN3, GOLGA6L2, ARMC5, TTC6, KCNA5, SLC2A3, MAPK6, PCDH11X, SYT6, VPS13B, C11orf96, KRTAP10-4, OR5AN1, SIGLEC9, COL18A1, CRISPLD1, NPIPB15, MYO18B, FCGBP, CRYBG3, FAM228B, FMO1, PRSS22, NUTM2A, AMFR, NTRK2, OTOGL, TBX18, MYOC, STON2, SLC26A7, MYT1L, GGTLC2, DIO2, DCAF4L1, PLCB1, NCOR1, PDE1C, HDC, FSHR, VGLL2, OR2AK2, SOWAHC, SPICE1, SERPINB3, CCN2, BLTP1, SETD7, SYT12, IFT56, SLFN12L, PTPN2, EFR3A, TBX15, CD86, TCN1, FAT3, KIF26A, STRN4, EYS, FURIN, BDKRB1, SYNE1, MYH8, ZNF507, LCN1, GPR17, YEATS2, ZNF765, PAX4, TMPRSS15, PCDHGC5, TRAPPC12, USP29, CYRIB, SRC, CDH11, RASA4B, PLEKHH2, TRIM9, TMTC4, MEI4, TAF15, SGPL1, PGGHG, ADARB2, PCNT, DRC10, NUP155, DUSP19, VWA3B, CRAT, NIT2, TMEM108, HCN1, RBFOX1, COL14A1, PAGR1, ZCCHC4, OPCML, CNR1, EML5, HHATL, KIAA2012, SLC15A1, FGB, NSL1, NEK10, CACNA1S, CDH20, BRF2, HMCN1, TRMT9B, SLC14A2, PBX1, INSC, NUDT16L1, FNDC3B, RBBP6, BAZ1B, FCRL3, BCL2L14, FBXL17, PNLIP, ADH1C, OBSCN, POTEJ, SEC24D, RNF222, HERC4, TYRP1, ENAM, TUBGCP3, ABCC8, TPPP, DET1, LAMA2, THBS2, SIRT7, UBE2W, GOLGA8N, CSN3, MYH14, VWA5B1, MAP2K1, IFNA17, MMRN1, ANKRD36, NCOA4, EHMT1, SURF1, CALN1, PKD1, BAZ2B, GPATCH2L, UBTFL1, RUBCN, SEC24B, WASHC5, AMPD1, TRAK1, HRG, CSH1, TDRD6, TDG, ANHX, EPS15, CYP4F8, RYR2, DYRK2, IRX4, SYCP2, SLC22A8, RNF113B, HGF, CREG1, QKI, ATXN1, NLRP3, DSG4, SCAND3, TLR3, GNL1, TAAR2, TSNARE1, FLNB, CFAP44, EPB41L3, LRFN2, PRKDC, UNC5A, P2RX2, GRAMD1A, PAPLN, GABRB3, NFRKB, TLN2, PLPP7, SIGLEC6, KCNC1, TRPM8, LIX1, OR10G9, LTV1

Column: mmc6.xlsx-T3-Gene_refGene
Caption: Patient SCLC 3 Annotated Mutations by Sample
Genes (603): IST1, PFN2, PLEKHH2, CD300LB, MYOC, RNF113B, VCAN, EML5, SHPRH, SGCZ, ZNF274, FAM78B, HRG, OR12D2, UAP1L1, TDRD6, AKAIN1, ANHX, HTR7, ANKS1B, RSRC1, PAK3, SPICE1, PCDH11X, SYT12, GPA33, RPS12, ZNF211, CEP170, GPR20, ATP12A, RGSL1, CSNK1A1L, CLVS2, CSN3, CACNA1S, FBXL17, TSPYL6, GRIA1, IL10RB, ZFHX4, CCN2, IRX4, TMEM145, UMOD, DRC1, FPR3, ATXN1, UNC5A, SLC26A7, TDG, ANK3, OR52L1, TRHDE, TMED5, BDKRB1, FBN1, CARM1, OR2F2, CIB2, ANAPC1, FAM234B, MYH13, FURIN, CLDN25, OR2M5, TTN, OR8K5, LAMA5, FCN3, IRS2, OR5AN1, FEZ2, CCDC91, ITIH6, NUTM2A, FAP, SYT14, GPI, PBX1, SPG11, COL14A1, GBA3, NOS3, CD300LG, TAF1L, EPB41L4B, ZBTB37, NBEAL1, PRAMEF12, OBSCN, AP1M2, C19orf73, AK2, MRAP, DNAH9, SNRPB, CENPE, POU3F4, TPTE, SURF1, ITGB3BP, MYEOV, GCC1, CCDC137, TRMT9B, HDC, ATAT1, SPTBN1, SIGLEC9, MYT1L, RPGR, ABTB2, CUL1, PNPLA5, LTV1, SHISA3, ZNF711, INSC, ATP2C1, EPS15, CYP4F8, LILRA3, STK3, GARIN4, CRAMP1, MIB2, OR6C65, RASA4B, VPS35L, BARD1, HMCN1, COL4A2, CLCN5, BAZ1B, NPR3, JAKMIP3, TMEM132D, SEC14L6, SEC22B, EYS, POTEM, KIF26A, INSL4, FCN1, MAGEB17, OPCML, DENND6B, NPHP3, NPIPB11, TMEM108, BRF2, NCAM2, ATP13A5, BAZ2B, ZNF691, COL10A1, SLC35E2B, SAMD4A, ZNF814, HHATL, CALN1, GPR108, PLXNA2, TP53, CFAP44, TAF15, SEC24D, RNF222, THBS2, STRN4, MUC16, MUC12, PAX4, KRT8, ADARB2, CGNL1, FOXQ1, EPB41L3, RRBP1, ADGRG1, SERPINB3, ABCC8, OR4K5, ANKRD17, C8orf34, STON2, YEATS2, UBC, VWDE, DLGAP2, B4GALNT2, CGREF1, ITPKC, HSPB7, UBE2W, DET1, TGFA, FLNB, DTNA, ABL1, TRIM15, PRSS22, LARP7, MEI4, TEX15, FAM47C, FBXO36, NUP214, IFNA5, ITGA4, CAPZA1, ARMC2, SGPL1, UNKL, SLC14A2, HECTD3, GPR75, EFHD1, TTC6, MYH8, UNC5B, PIK3CG, ZCCHC4, CRISPLD1, MAN1A1, OR2T2, USF3, MUC19, SORBS2, MAGED1, PTPN2, SART1, DZIP3, TESC, EPHA7, POTEH, MYO18B, USP29, TMC1, SPIDR, ABCB5, SH2B2, TBX15, RBBP6, SDK1, PLEC, DMC1, FCRL3, GOLGA6L2, CSMD1, PIF1, CCDC27, RBM19, WDR7, RO60, KCNA5, MLF1, ZSCAN20, AMFR, UBN1, CYP2C18, TMPRSS13, GLIS3, GOLGA6L4, SLC30A8, IFT56, FSBP, LINGO4, DZANK1, DDX54, SCN10A, ANKRD36, ABCA8, TCN1, GPATCH2L, BANK1, PLSCR5, ASTN1, SLC22A1, UGGT2, TYRP1, CNOT11, CHRM1, GK5, MUC20, ARMC10, DDX53, LOXL2, ACSM2B, PAGR1, MUC4, NFRKB, AP4B1, UBTFL1, DYRK2, OAS2, TSLIG3A, CFAP57, SLC22A8, PLCB1, BFSP2, MYH2, CSF3R, CYRIB, NCOR1, ENAM, OR6C74, TUBGCP3, TCAF2, TMEM229A, PDE4DIP, SIGLEC6, BLTP1, NIPBL, HCRTR2, MTHFD1L, PRSS1, AMPD1, LIX1, ARMC5, RASSF6, MYB, SPEG, IFNA17, HS6ST2, TRIM9, CROT, LRP1B, NEK10, LCN1, SIPA1L3, FCGBP, SMG1, OR10G9, OR2T33, DOCK10, GPX5, P2RX2, AUTS2, TFAP2E, SIK3, MYLK, KCND2, PTH, PRX, CDH3, MEFV, RPLP0, CFAP61, CCR2, IGSF3, SFMBT2, PIK3R4, FOXE3, POLI, LRFN2, FBLN1, DRC10, FHIP2B, CNOT10, PRP4K, CHRM3, EML2, ABCA13, OR2AK2, TLE2, SPHKAP, EFR3A, ATN1, FIG4, HCN1, ZFHX3, FSHR, TLN2, SLC9A3, OR10J1, GNL1, ZNF835, NRXN1, LRFN5, TMTC4, CD86, DOCK8, NPIPB15, LRTM3, GPR61, AXDND1, GNA15, WBP11, ATP8B4, OFD1, SPDYE5, SPATA3, TAAR2, CHRM2, SALL3, NSL1, GPR149, CNTNAP3, LINGO2, GUCY2C, OTOGL, KRTAP10-4, CYTL1, OPN3, SPMIP3, HECTD4, TNFRSF4, SDCCAG8, CTSW, NUDT16L1, MDH2, TBX5, PCLO, SOX17, CCDC141, SRC, TUSC1, DPYD, FSCN2, GGTLC2, PLPP7, ITGAX, FXYD3, PEAK1, PIGG, YWHAZ, CLDN5, SNAP91, RUBCN, CDH11, PLXNB2, ADAMTSL1, CSH1, PGGHG, PDZD2, PCDHA5, NLN, IDO2, DCAF4L1, GPR171, COL6A5, LMF1, TBX18, ADAMTS3, VWA3B, CNOT1, CREG1, SPATA13, RASD2, TBC1D19, COL24A1, FNDC4, C11orf96, SYT6, ST18, PIK3R5, SPEF2, WASHC5, VWA5B1, SELENOM, TRPC5, USH2A, CDHR4, CNTNAP2, SMYD2, PDE1C, SIRT7, GABRB3, KRT17, ERICH3, SLC15A4, NOTCH2, VGLL2, BRD7, SEC24B, CAD, MAPK6, SLC17A6, TMEM170A, TRIM51, LAMA2, DOC2A, CRYBG3, TRDN, TPPP, PRODH, TBC1D3B, BMF, UNC93B1, PTEN, EXOC1, NAV3, PKD1, OR4A5, CCDC40, CSMD3, MCFD2, SPG7, SCAF11, PFKFB1, COL5A3, INCENP, NALCN, ZXDC, GDF6, OR1S2, CES4A, DSG4, SCAMP3, ZDHHC13, VPS13B, SLC8A2, OR5H6, FOXP4, OR51A4, MYF5, VN1R5, RYR2, CCNY, MAML1, CNR1, SLC15A1, PDE6A, OR2M4, OR5H1, DUSP19, FMO1, CDH20, VEPH1, NEUROD6, SCN5A, PCDHGC5, SETD7, ZNF771, SYNE1, EXOC3L2, NUP155, NTRK2, LRRC43, MMRN1, NYAP1, HIC2, CTAGE6, TRA2A, GPR17, PUF60, SUCLG1, DIO2, NIT2, WIZ, ANKRD33, RIPOR2, PLEKHM1, SPATS1, SPATA21, DISP1, SLC2A3, SYCP2, PRKDC, AJUBA, KCTD1, TLR3, BCL2L14, PDE6C, HERC4, TRIM62, PAH, CBLL1, QKI, FANCD2, DNMT3B, KIAA2012, FNDC3B, GOLGA8N, TSNARE1, TTC27, FGB, KRTAP5-8, GRAMD1A, ERC1, CSPG4, STK39, TRPM8, PXDNL, NLRP3, RGPD1, DOCK4, TPST2, MBP, ZNF175, GOLGA8M, MYH14, OR2T35, KCNC1, HGF, SCN2A, KLK11, SIGLEC10, ATP2A3, FAT3, TTPAL

Column: mmc6.xlsx-T4-Gene_refGene
Caption: Patient SCLC 3 Annotated Mutations by Sample
Genes (592): SPEN, SYT6, TRPA1, DNMT3B, ANKS1B, TRIM15, ATP2A3, ZNF835, FAM234B, DTNA, SYT14, DRC1, FCN3, PRKCB, OR12D2, FBLN1, SRC, PBX1, MOCOS, CCN2, TEAD4, RAB11FIP5, TMEM108, OPCML, FARP2, RPTOR, SPG11, GPR61, NALCN, IFNA17, DDX53, MRAP, ACR, GJA9, ASTN1, PRSS22, MIB2, FAP, NLRP3, DENND6B, SALL3, FCGBP, RBBP6, PLCB1, MAGED1, PFKFB1, TMEM145, UBC, CNTNAP3, OLFM1, MEFV, ZNF99, GPR20, COL24A1, GPR171, PLEC, CRISPLD1, PXDNL, ANKRD33, GOLGA6L4, U2AF1L4, RRBP1, OR6C65, YAP1, GPATCH2L, LRP1B, NRG1, KCND2, BARD1, CHRM3, UMOD, NCOR1, MUC16, C19orf73, PRX, ATP11A, PCDH11X, SLC8A2, KCNH7, CFAP44, DPYD, TMEM132D, RASGRF2, CNOT11, WIZ, TRIM62, TPTE, CEP170, RNF113B, SYNE1, GNL1, TDRD6, CREG1, FNDC3B, PEAK1, TCF3, HERC4, TBC1D3B, LTV1, LINGO4, SDCCAG8, FANCD2, TBC1D31, HSPB7, MEI4, TAF1L, FSHR, CDH20, OR1S2, ADAMTSL1, ADARB2, ITGAE, COL10A1, XPO1, EML5, ZNF524, INSC, XIRP2, PRODH, CSMD1, FCER2, STON2, TFAP2E, PAX4, SPTBN1, GRIA1, RPLP0, SLC15A1, MYH2, CALN1, TONSL, SAMD4A, PUF60, DLGAP2, CYP4F8, RNF222, SERPINI2, EFHD1, CLDN5, NOS3, IFT56, SDK1, EXOC3L2, SPEF2, ZNF274, UGT2B17, NUTM2A, BCL2L14, C11orf96, CENPE, CCDC91, POLI, DSG4, SLC30A8, AFAP1L2, CACNA1S, MYH14, ST18, MAGEB17, LRGUK, NPIPB15, COL6A5, SPHKAP, CARM1, POTEJ, HRG, EPB41L3, CCDC27, NUP214, ANKRD17, PKD1, ZXDC, RPGR, PCDHGC5, LCN1, ATP10A, OR11H2, CFAP57, CYP2C18, GGTLC2, SYT12, NUP155, AMFR, FAT3, DNAH9, CHRM2, CHRM1, ABCC8, TRMT9B, ZFYVE19, MLF1, WDR7, LTK, TBC1D19, DZIP3, VPS35L, PIK3R5, MATN4, FOXP4, LAMA2, ATN1, STRN4, TCN1, ADAMTS3, MYF5, C8orf34, RASA4B, SPMIP3, NYAP1, RGSL1, CYRIB, OR52L1, CTAGE6, CUBN, PIEZO1, SPG7, DYRK2, PDE1C, LRTM3, NIT2, ENAM, PIF1, CBLL1, MMP16, DMC1, ITGAX, AP2B1, KIF26A, USH2A, CGNL1, PTPN2, FAM228B, ABTB2, LILRA4, OR4K5, SH2B2, PDE4DIP, KRT8, PRPF8, SERPINB3, MYBBP1A, CNOT1, FAM47C, SEC24D, DISP1, BLTP1, KPNA1, GPR108, HCN1, TSNARE1, PPIAL4G, SPEG, BFSP2, ZXDB, PARG, ANK3, ABCA13, TSPYL6, TRIM9, USP29, PAGR1, ZNF175, POU3F4, ACKR3, VCF2, SHISA3, TEX15, CFAP61, MYB, SLC2A3, ZFHX3, KCNA5, SIRT7, PAK3, OR2T8, HECTD3, GPR75, RASSF6, COL5A3, PTH, POTEM, OR51A4, CGREF1, ATXN1, GK5, SIPA1L3, NTRK2, SYCP2, UNKL, VWA5B1, TMPRSS13, MID1, SNRPB, SURF1, BAZ2B, SLC14A2, SOX17, GRAMD1A, COL4A2, LINGO2, SLC26A7, IFNAR2, LIX1, TNFRSF4, UBN1, SIGLEC10, OR2T35, VN1R5, WASHC5, RASD2, HMCN1, EPS15, CDH11, VPS13B, ATP8B4, MUC12, TLR3, MMRN1, HDC, PPFIA4, CSMD3, OFD1, PCDHA5, IL10RB, OBSCN, TTC27, DNAH3, MYT1L, TMED5, COL14A1, SEC14L6, ATP13A5, CTSW, SHISAL1, TCAF2, ZNF814, NGLY1, GABRB3, BRF2, TBX18, GAGE1, NFRKB, CROT, QKI, GCC1, IFI44, KCTD1, FCRL3, TMCO4, GUCY2C, IGSF3, NBEAL1, OR2C1, ASGR1, PRKDC, ZNF771, UNC5A, PIK3CG, WBP11, SFMBT2, VCAN, TBX5, GPI, TLN2, SORBS2, ATAT1, C9orf43, TMEM160, L3MBTL3, OR2AK2, ITPKC, FLG, NRXN1, GPX5, UTP11, CD86, FCN1, LOXL2, DUSP19, FRMD4A, ZFHX4, KIAA2012, ATP2C1, GOLGA6L6, HRNR, UGGT2, FIG4, SPICE1, NSL1, SNAP91, CSF3R, ZCCHC4, KCNC1, DPPA2, FPR3, SCAF11, PRAMEF12, TGFA, BANK1, UBTFL1, GPA33, OR10G9, AMOT, OR2T2, OR8K5, DOCK4, GLIS3, CSN3, DET1, OTOGL, EYS, CCNY, OR6T1, LRFN2, CD300LG, SEC22B, BAZ1B, ADGRV1, FURIN, FHIP2B, SLC15A4, PLPP7, SCN2A, KANK1, IRX4, HS6ST2, HGF, NEK10, SPATS1, IDO2, EPHA7, OR5AN1, CLVS2, TBX2, SLC17A6, CRAMP1, ADAM21, VGLL2, CUL1, HECTD4, RGPD1, STK39, TRIM51, SCAMP3, RTL3, BMF, PGGHG, TBX15, AP4B1, TRPM8, CYTL1, ANAPC1, POTEH, FMO1, AJUBA, TMTC4, HIC2, HTR7, MICA, KRTAP9-7, PLEKHH2, SCN10A, FGB, MUC4, TMEM170A, PLXNA2, B4GALNT2, MAPK6, OR2M4, KRT23, OR2F2, NCAM2, RPS12, ITM2A, TTN, ARMC5, CIB2, ZNF691, MTARC2, GDF6, TTC6, DIO2, TAAR2, ITGB3BP, OR5AC2, OR2M5, SART1, SUCLG1, SGCZ, SPATA13, LARP7, TP53, SETD7, UBE2W, GOLGA6L2, SLC8B1, CEP72, NPR3, TIMD4, BBS7, TRA2A, CLEC18C, ANKRD36, SCAI, FAM78B, CNR1, EFR3A, TPST2, ARMC2, CARD6, VWA3B, FLNB, MUC19, AP1M2, DZANK1, MYO18B, P2RX2, DDX54, ITIH6, ZNF385A, PCLO, AXDND1, KRTAP10-4, DOCK10, OR5K3, MYLK, BRD7, YWHAZ, MYH8, GPR17, SIGLEC9, UNC93B1, LRRC43, LAMA5, OPN3, ZNF711, SIGLEC6, PLXNB2, FBXL17, ZBTB37, TSLIG3A, TRHDE, TLE2, OAS2, CDHR4, EPB41L4B, ZDHHC13, TMC1, NUDT16L1, ZSCAN20, CCDC141, NPHP3, PLSCR5, SMG1, RYR2, AMPD1, USF3, OR4A5, LRFN5, GOLGA8N, PIK3R4, CAPZA1, FBXO36, ERICH3, DOC2A, TESC, DCN, INSL4, AHNAK2, CES4A, FBN1, PDE6B, TUBGCP3, CNTNAP2, PCGF2, KIF1C, CSH1, NISCH, SEC24B, BDKRB1, SPATA21, PAH, YEATS2, SGPL1, AUTS2, ZNF211, CD300LB, MAP3K9, ZNF28, SMYD2, ERC1, OR8B3
